Source: Rummagene, which extracts columns of genes from supplementary tables. Genes are given as human symbols even where the study used another organism, and not in the table's order.

Genes (7): CLIC1, C6orf47, PRB3, MSH5, WHR1, GPANK1, BAG6
Column: 12870_2025_Article_6158.nxml-Table_1-Code

Genes (5): FAT1, ME1, PCDHGB7, ME3, ME2
Column: 12870_2025_6158_MOESM1_ESM.docx-0-Model

Genes (6): ME3, FAT1, ME2, PCDHGB7, ME1, MMP12
Column: 12870_2025_6158_MOESM1_ESM.docx-1-ME

Paper: PMC11773834
